Gene lists read by software from the paper's tables and supplementary files (Rummagene). Names were converted to human gene symbols, whatever the organism studied; row order is not kept.

Genes (571): CYC1 HTR1E SLC25A52 DOCK11 VSX1 TRAFD1 CLIC5 PRDM15 AMH HAS1 PIDD1 BLOC1S6 MUC22 ERAL1 C6orf118 MYC SYT9 DST NQO2 WFDC1 GNE ALPK3 SLC29A4 TF PALM3 CFHR3 DNALI1 NXPH3 BTK PKM SPATS1 FBLN5 GPR75 LCE3B MS4A1 NLRP1 KCNMB4 GPR107 DELE1 LIPC IRF3 ATG4D IL13RA1 ZNF227 KCNS3 CCNB3 PSORS1C2 KRTAP20-3 PSMA8 ECRG4 RNASE1 ETHE1 MRPS15 CCDC177 ZFP62 MYBPC1 NFIX RFPL4AL1 GMNC FBXO38 LRRC59 ZNF444 GLS XPC C18orf63 OXGR1 ATCAY PELI1 PMAIP1 INF2 ZNF585A KRTAP5-11 KRTAP3-2 TTC38 EPHX3 TRIM49 B3GALT1 ZNF793 CCDC170 BBC3 EFNB2 MT1M RBMY1A1 SLC25A30 BRDT JOSD2 RAB11FIP2 ZNF837 TRIB1 PAQR9 TCAP HSP90AA1 RAG2 UNC5A PHETA1 ZNF714 CACNA1S SYNJ2BP NECAB1 KIAA2013 TBC1D31 TMPPE KRTAP9-8 TAAR6 BEST4 SCN7A MCOLN1 SEPHS1 WWC3 LGALS13 GPI SPATA3 CHST5 MAGEA12 COX7A1 CYP27A1 MYL12B ISX PSMD4 CCDC74B CDX2 EFS RCAN1 RUSC2 MLPH ABCF3 RAD51AP1 KLK2 AOPEP PALM TRMT61A PHF12 STARD7 DDHD1 IFNA5 TXNDC11 GREB1 OR10G9 ZNF256 IL11 UPK3B CRIM1 PMCH LRRC56 KIFC1 KCTD5 PDZRN4 POU5F2 MAB21L1 TMPRSS11A YAP1 DHX40 MC2R SLC35A4 TEX101 C4BPB NDUFA10 ADAM32 UBE2F MMP25 RMI2 MEX3C CALB1 IGFBP1 SPACA7 RFPL4A HSFX2 PLN LEPROT ETV3 SAMD1 SFXN4 C19orf33 OR51T1 HTR3A GATA6 EFEMP1 TAS2R3 LRRC8E GPR137 CD209 CALR NOS1 ANGPT1 SIK2 ZFP14 PRR18 TAOK1 LPCAT2 TMEM41A GIPC3 GUCY1A1 ACTB NR2E1 CRYGS SF3B6 ZKSCAN2 EML5 LARP4B GABRR1 SH3BGRL PRSS48 IVL CORO6 TIMM22 GIMAP1 ALAD ZNF543 AP4B1 NDRG1 HSPBP1 TPST2 STX1A PLSCR3 HPX DNAJC4 DHODH RAP1GAP2 OR51G2 HLA-DMA LYN GSTM1 JDP2 GPM6A KRT80 ZNF836 ADAMTS1 WWC1 DEFB125 LRRC61 RTN2 BBIP1 ALKBH2 VAMP5 TBX22 JAML SVOPL HSPB6 AP1G2 CCDC146 BAG1 CETP NID1 TCF15 UTF1 FRYL HLCS MRPL52 NFKB1 ATP5F1D PABPC1 UBE2NL SLC75A1 PAGR1 ZSCAN31 ARHGAP18 FZD5 TMEM11 CACNB1 HOXB2 IDI2 MDH2 CCNG1 QPCTL MRAP2 SERPINE3 C14orf132 NTSR2 RTEL1 GPC3 TOX3 TMEM64 CCDC180 RINL CCDC120 FGFRL1 SSPN SLC35E4 CTSE KRT74 SGSM3 CACNA1F VPS37B CREB3L3 VSTM2A PFN4 ACO1 TMEM60 DHDH PPP4R1 DDC CLN8 BMPR2 NF2 TRABD2A USP17L2 KRTAP5-4 AQP8 TMEM115 KLK1 INSYN2B SORD CPXM1 ITGB3 SOFU1 KRT6A DHCR24 TNP2 RXRG DTX3 AP2A1 IQCE PSMC6 PALLD CCDC157 YWHAE SIGLEC6 GLYATL1 TIGD1 ATP1A4 RSRC1 H2BW2 S100A1 CTF1 SERPINA3 VGLL1 PADI4 IL13 KLHL22 OR4L1 URAD HBD CDC50A DUSP9 APOL1 EPHB1 ICAM4 HOPX UBR2 FCRL3 VNN2 GPRC5A PCBP3 NPPB STK11IP HSPG2 LRP1 TP73 CLUH VWDE PAM PITX3 GPNMB NGFR C6orf141 WDR77 SCGB1D1 LRRC25 ALDH1B1 PTOV1 IFNGR2 PRKCE IGFBPL1 SSR1 WDR4 BRD8 AFF3 PLEKHA7 DHX34 SRCAP PLD4 PCSK1N PLTP CLEC2A UNK PBLD CBLN2 ZNF138 AARS2 UXT OR10H4 COMP CEP89 LBX1 PHAF1 SIGLEC5 TTR NR2E3 PDE6B SYN2 SAMSN1 OR5M8 KRTAP17-1 RFX8 SNPH CYTH4 THAP4 PDE6C SIX6 PMS1 USP27X CALY KRT31 SPPL2B C1QL2 EP400 KRTAP3-3 SDC3 CNMD ZBTB4 PTBP1 PTCRA TASL MZT2A ACOX1 ZNF273 IRX3 IFI35 CHRNA2 EXOC3L2 HAND2 CHST7 OR52B6 AKAP19 CLK3 PGGHG SLC17A7 DLEC1 POGLUT2 TOM1L2 FOXJ1 EXOSC7 KIR3DL3 LNX2 KIAA0319L TM2D2 EIF4A2 GRN ZFAT OSCAR RAB3B ZNF318 SLC13A2 CLDN24 ZBTB21 KRTAP7-1 MMP7 FN3K SPRY2 GLIPR1L1 IBA57 SLFN11 RIMS1 FOXD1 RAB3D APOE L1TD1 SMARCB1 VSIR PARD3 CLCN1 MPZL2 RDH12 DFFA CNTNAP4 TMEM143 INTU RUNX1 BHLHE40 ZIC2 MED12L IZUMO3 KLF7 ADGRV1 RUMY2 CYP17A1 ISOC1 SERINC1 CASTOR1 GCG STRADA FAM184B IL10RB NXPE2 WDR13 KCNJ3 TBC1D10C CBLN4 MED16 TBC1D9 KSR2 IL27 GTF2IRD2B MIER2 ZNF628 CDK5RAP3 ARHGEF10 KLHDC10 PRR32 MIOX CUEDC1 OAF SCNN1G TRIM72 CALHM1 ZNF106 CD79B NLGN2 C10orf88 NCK2 MOSMO CD48 NAA60 CMTM2 HIC1 GKN1 TWF2 IFNL3 KLHL17 CPNE5 ADAMTSL3 ZNF8 TRPM6 SPACA9 GALNT16 INPPL1 AZI2 ZNF354B BUB1B GAB4 ETV7 NUBP1 OTOA TDRP C1orf198 CYGB ADAM11 PSMD10 SRPX2 TBC1D22B SPTBN4 SH2B3 TRIM11 PSMB8 NTN4 PYDC1 SPRR2G ANGPTL6 KLHL27 DYRK3 HTR2C RABL2B MKRN2 B3GALT4 CYP4F22 RSPO2 B4GALT2 TARM1 FERD3L CSHL1 ITSN1 RARRES2 SEC24B KLF3 PREB PNMA3 ABCD3 SLC16A2 SCNN1A ADIPOQ BTBD6
Column: 41419_2020_2234_MOESM6_ESM.xlsx-工作表1-Genes_identified_in_positive_selection_analysis
Caption: as a cutoff, we have identified 584 CK-resistant genes in positive selection analysis (Table. **S1**)  Supplemental Table 1

Genes (361): DHX15 BICRAL NUDCD3 PCF11 TAS1R2 DUSP12 HSPA8 OR2A25 TXNDC9 PPIL4 SYCP3 ANAPC5 PRAMEF6 GDNF MCRS1 AGAP6 CCAR1 ALG11 BTN3A1 PKN2 SEMA3C METAP1D TIMM8A CPSF6 LAMC3 YJEFN3 CBLL1 EIF3D UBXN8 SPC25 PGAM1 OSBPL2 AXL LECT2 SFPQ SRSF1 CXADR ABCA12 ATP2A2 CDC20 KRTAP4-6 SF3A3 FKBP7 GOLGA8O CYTH1 RPS11 ZNF224 NUP54 VPS26A SYNCRIP POLR3H NHEJ1 HECW2 NDNF EIF2S1 RGPD1 AREG PRKAG1 RNPS1 XPO1 SERINC5 C18orf32 THOC2 RPA3 MCCD1 RPS5 ALG10 PSG3 ZNG1A FSAF1 PLCL1 NFYC PRKRIP1 SLC39A10 RSL24D1 CDC45 MAD2L1 KRTAP25-1 MCM7 POLR1B CTDP1 VPS54 EPCAM SMC2 SNRNP200 PES1 CDKL1 OR7G1 SNRPD3 LYRM7 HSPA5 PAN3 ALDH9A1 RPL32 S100A11 LALBA ABHD17A LUC7L PCYOX1 TEX10 TNFSF4 RMP64 SNX27 RPL39 OSTM1 ZW10 MYDGF RASSF6 NT5M RPL9 TUBGCP3 SKP1 BBS4 SLMAP SNRPC CMTM5 PPA1 COPB2 GTF3C1 TUBG1 RPL18 TRAPPC11 UBXN4 RPL27 AGAP4 NBPF15 DSG4 GFER SNRPG POLR3C SPIC LAMTOR3 RPLP1 DNTTIP2 MUSTN1 TMEM106A PDF ATAD2 FFAR4 UTP11 KLHL34 IFT46 NME6 EEIG1 C21orf91 ZNF317 THAP9 CCT2 HSPE1 CTTNBP2NL EGFL7 NAB2 URGCP-MRPS24 TC2N HSPA9 CHEK1 PGD CHD2 RPL11 GAK BIRC3 NIPAL1 POLR2J3 MRPS21 ELAVL4 KTN1 POLR2D GEMIN5 GTF3C3 TMED2 TBC1D23 NUMB SLC35D4 NT5C3A PTPN23 CEP192 RNLS NOX5 CLEC16A RBM42 CIAO2B NLRP9 GOLM2 NELFCD RRP15 FARSB KCNV2 KIF20A NPAT OR4S2 MISO1 SF3B4 SRP54 ISCU ZNF813 SMN2 TRIP13 KHDRBS1 SLC7A6OS PLB1 SEC61A1 CCT4 NUP43 AKAP14 BRD2 BIK PRDM9 ZBED11 ZNHIT6 RPL23 UBA52 SREK1IP1 SETD1B WASHC1 PSIP1 MCL1 ERI2 POU2AF3 PPP1R15B SKIC3 GOLGA6L4 SAP18 RAB1B GATM NDC80 HORMAD2 EIF3I STRN IL1RAP ARL5A PPIB CTU2 DEFB130A LEMD2 CD5L RPL24 SLC2A12 TRIM23 NDUFB5 CLEC18B TOM1L1 HAL PSMC5 HSD17B2 CIBAR1 MSL3 VDAC2 GRK2 RPS19 POLR1H PTEN DENND2B PDCD1 MRPL33 RALBP1 SETDB1 SPATS2 LINGO4 ARHGAP11B TAF5 RPS26 USP43 HSCB RPS18 WDR74 DYNC1LI2 ZFAND2B NUDT17 RPS15A SKA3 RPL14 RBBP8NL GTF2IRD2 NBPF11 CDKN2D USP31 NIFK PHF20 PHF5A SNRPF SNRNP27 KRT1 TSLP SPINK7 AGAP5 H3C15 OR7A10 NUP155 INPP5J TPR TCP1 CHEK2 MAP3K19 ZMYM2 SPDL1 IFIT5 CCDC73 DCK OPTN MLLT10 ACER2 SSX1 MMS22L MED14 LPAR4 ENTREP1 AGAP9 ATP6V0C FASN CD109 ZNF708 ZFHX3 FTH1 TBCC CRNKL1 SMG1 TBC1D3F CWC22 WDR25 DDTL PXK DNAAF10 RXFP1 CAVIN4 MIER1 SPTBN5 THAP12 ERH SLC1A1 XKR3 RNF115 SRSF5 OR1S2 SCNM1 RPL6 VPS18 SNRK DEFB110 UBQLN4 MRPL53 SNRPA1 GRAP2 RBM8A SLC1A3 PSMB7 ZBBX ERGIC3 NOP9 CENPC TMEM192 SPDYE5 TOMM70 PKIG SHOC2 HEXB VEGFC DSE ATP6V1E1 ANAPC10 HERPUD1 NUDT12
Column: 41419_2020_2234_MOESM7_ESM.xlsx-工作表1-Genes_identified_in_negative_selection_analysis
Caption: positive selection analysis (Table. S1), and 368 CK-sensitive genes in negative selection analysis (Table. **S2**)  Supplemental Table 2

Paper: PMC6971025
